Paper: PMC4918343
Source: Rummagene, which extracts columns of genes from supplementary tables. Genes are given as human symbols even where the study used another organism, and not in the table's order.

Column: ncomms8971-s6.xlsx-Final_table-Human_gene_symbol
Caption: Supplementary Data 5List of genes detected in this study with their overlap in Westra et al, 2014, Mostafavi et al, 2014 and Battle et al, 2013.In the case of Mostafavi et al, 2014, the mouse gene symbols were mapped to human gene symbols using data from HomoloGene build 68. Comparisons of the overlap between the other two studies with the current data show significant overlaps (P=4.444e-151 for Westra et al, 2014, P=1.287E-08 for Mostafavi et al, 2014 and P=8.159E-91 for Battle et al, 2013). For Mostafavi et al, 2014, the cell type for which the eQTL was detected in is provided
Genes (775): LOC102724560 PTPRN2 MAP2K5 SENP7 NUDT7 TMEM128 DSTN HLA-DOB NDUFB6 PROK2 ELP3 TIPARP SLC25A29 ELAPOR1 LPCAT2 SREBF1 ASAH1 HOPX PAM PYROXD1 PGLYRP1 CPNE1 USF1 LPAR2 HSD17B11 C3AR1 SMG5 PEX6 AGFG1 POLR2C LMTK1 CTSS STIM1 TCP11L2 ABHD16A STAT6 AOC1 VCPKMT PCM1 BCL2L11 MRPL21 CCS SYPL1 MAEA SETD9 MTHFR NUCB1 ABRACL RPS6KA4 WDR41 SLC6A6 MITD1 NDUFC1 TMEM106B CDK2AP1 PARP1 CENPN DPH3 KRT9 TK2 CCM2 THBS3 TBC1D7 BRK1 PGGHG WDFY4 SIGIRR SLC22A16 MZF1 TYW2 CLEC7A ACADVL EBAG9 HEXB DDX17 RPL22L1 RAB24 GPR162 RNASE2 DTD1 CPQ HERC2 ERV3-1 PAG1 EXT2 SPTBN1 PRORP CST7 SLC25A1 MSH6 RPS3A CDC34 MXRA7 NCLN ENGASE COG1 TMC6 LPIN2 SNRPB2 PPP2R3C DHX34 WDR37 ABHD17C ORMDL1 SOAT1 TRIB3 CITED4 TCP11L1 HPGD DEF8 TOMM34 ASPRV1 RABGEF1 SIRAL2 DUT GALNT4 SIRT1 TPGS1 CLHC1 CLEC2B WAC VRK3 GPR160 ACAD9 CEP104 RRP7A GOLGB1 ANKLE2 KIAA2013 FADS6 TYMP GRHPR RNF144B DHRS7 CTSK COL18A1 VAMP1 NAAA SMIM3 SLC25A38 CYBRD1 AMFR LRRC8B ZNF518B DARS1 GNG7 TMEM170B TAF1C CRIPT SLC22A15 H2BC5 CSTB ZNF211 FDFT1 ARF4 EFEMP2 AVL9 TNFRSF10B FAM219B KDELR2 ALCAM CHURC1 ANXA1 GAA NKTR DNLZ UBE2I F12 PLOD1 MAP6D1 LY6G5C PAPSS1 SLC41A3 TYW1B FAM3B PADI2 NAA38 TACSTD2 SSH3 RPL9 VNN1 PRUNE2 RNF167 PRDM4 CRBN GUSB HSD17B12 ZNF429 AP1G2 HDDC2 NRDE2 DCUN1D4 PLGLB2 ADPRM HDHD5 PSD4 MPZL2 WDR48 PSTPIP2 PSMB9 PAQR6 FCN1 RPA2 PPP1R1B AGAP3 ACTR2 IFFO1 NFXL1 ATP5MJ TMED4 KYAT3 ERICH1 RAPGEF1 HAUS4 COQ2 RNF181 SLC45A4 SLFN11 PKD2 SLC8B1 SMARCE1 C4orf33 SLC67A1 TMC4 SLCO3A1 PLGLB1 U2AF1L4 RYBP GLMP YBEY HMOX1 MAU2 CTBS DDT ZNF627 MYO7B CHST13 GMNN GSN PXYLP1 TPCN2 SDHAF3 ANXA5 NPHP3 DSE RETREG1 S100P CDC42 FCHO2 EIF5 POLR2J YEATS4 VPS35 RNASE3 CNN2 BMAL1 ACTA2 TEX30 CMTM1 UQCRQ ATP5IF1 BRWD1 YIF1B GUCA1B ZNF83 RBM6 TPST1 COQ8A SMAGP POMZP3 SNX11 RCVRN NDUFA2 SNAP29 IQCB1 ACVR2B PPIG ARAP1 ANKMY1 TMEM91 DNASE2 KRT10 RNF19B POLR3K CARD8 RSPH3 NPEPL1 OSGEP ZNF354A GNAI3 CNPPD1 CEP192 TFIP11 CALHM6 TMOD2 PPT1 TMX4 CYB5R2 SLC39A3 RAB15 KRT23 SNX6 ARRDC4 NECAB2 UFSP2 UBE2L3 RGL4 SCP2 DNTTIP1 GTF2H5 SULT1A2 DUSP3 PICK1 N4BP2L2 LPAR1 NMRAL1 ACCS MRPL18 EIF2AK1 RAD51C MKNK1 CYTIP SHMT1 WARS1 UBXN11 ATP13A1 TEK NFKB1 RWDD1 HLA-G ARID1A HAL CCR3 AIG1 THNSL2 LRWD1 IFT56 HOXA5 SFXN4 ACSL5 MED6 ORM1 CISD1 ST6GALNAC2 SEC23B VKORC1L1 SLC25A24 ECD PIP4K2A ANKIB1 MARCHF1 TREML4 GNS GSTT1 KCTD10 CHCHD5 HSBP1 SLC36A1 TP53BP2 MYH9 ETFA DEMA1 FIG4 LILRA3 LIAT1 HPS6 GM2A LIN7A RETREG2 SMPDL3A MTIF3 ADK CNDP2 TRIM37 SMG7 AFG2B COPS3 CCDC24 LZTR1 MAN2A2 PSTPIP1 PNRC1 TIMM22 CHCHD4 TMEM9B KCNJ15 NDUFB10 RNASET2 CNTNAP3 CTNNA1 STARD10 KIAA0040 NSUN4 TOR1A BTBD10 TARS1 UBALD2 SERINC1 SCAMP1 NCSTN TGOLN2 IL16 H3C6 PIM3 SPSB2 PTAR1 RTN1 GNAS GMPR2 PDZD8 MPRIP SERINC2 TRPT1 GNA15 CNOT1 PDGFB SNIP1 ECHDC1 CDK5RAP2 CYTH2 NQO2 CTNNBL1 NOD2 SHKBP1 FCGR3B RCHY1 DAPK1 MON2 CPT1B ELMO1 ASNSD1 RABEPK ZSCAN30 RAB31 PTTG1IP ACOT13 VASP VAMP4 FUCA1 MTMR10 ACBD6 TMEM9 DNAAF11 CDA BTNL3 DNAJC21 TTC9C ATP23 FCER1G LGSN SF1 SIGLEC5 MGST2 OMA1 IQCN TMEM218 NAPRT GDE1 APOBEC3A RDH5 LSM1 MDH2 NSUN2 BSG ZNHIT3 ZNF614 RABAC1 OGDH BTN2A1 PSMF1 DNAJB6 SF3A3 SELENOT RNFT2 CHMP4A CAPZB FEZ2 PHLDA1 RNF168 OCEL1 ERAP2 MARCHF6 CREG1 SELL TTC13 NFATC1 OPRL1 CDS2 C6orf62 FCGR3A TDRD9 ATL2 S100A12 HEBP2 HEY1 YWHAB S100PBP CTSW NKIRAS2 C1RL CDC16 CD68 DHX40 FHL3 OTULINL SURF6 ZNF493 ERP27 ADARB2 RBM33 DDX47 DBN1 SYK ATP5F1A RXYLT1 COPB1 NINJ1 MPPE1 BCAT1 BROX CBS EXOSC6 LYZ PLEKHO2 LTN1 CLEC12B RUBCNL STAMBP CHKB STOML2 MYBPC3 ACSF3 JMY IL18RAP NEDD9 FAM110A CBX6 ADAT1 FBXO28 PSMB2 DEF6 QTGAL NTPCR PTPRC RNF7 NSFL1C RFWD3 HIP1 GAPT PILRB ZC3H15 UBR7 ACP3 GPN3 SMIM8 L3MBTL2 RASGRP4 EIF5A NDUFA3 PISD PLB1 ATP6V1D SIGLEC14 ZMYND8 CWF19L2 UBAP2L LGALS9C H1-0 BAMBI TOMM7 TJP2 PCTP ZC3HAV1 AKAP11 XKR3 SRP54 CMC2 SYNJ1 F2RL1 ADAP1 OSBPL2 CLEC12A NUDT18 ESYT2 DHRS1 SMPD2 UTS2 ZNF333 MGST3 TUFM KYNU AGAP6 CHPT1 HRK SSR1 HLA-F GSR LGALS9 FLOT1 NKX3-1 TAP2 WDR18 CTSB CPSF2 ERO1A CLEC9A ABCC5 SLC66A2 LILRB2 LASP1NB NME6 TTF2 CLEC4C IKBIP OXLD1 PRRG4 MCM5 TCEA2 ADGRE2 PNKP RNF138 PWP1 HNRNPR TM4SF19 MGME1 TP73 LILRB1 AMACR ARG1 MBP ZNF91 HLA-DRB5 RPL36AL NECAP1 AP3M1 SLC35A1 CYP27A1 TMEM121B BST1 SRP19 ZNF559 NECTIN2 SIRPB2 SERPINA1 SPI1 CMTM3 MFN1 ARHGAP9 SPAG1 AP4E1 OTULIN CAMKK2 UBE2E1 ZNF266 COPA BAZ2B NGRN QSOX1 MPC1 PARL REV1 PIK3C2A UBASH3B FAS THEMIS2 OR5F1 IGHMBP2 SH3BP1 CFAP410 MGAT1 IRAG1 GDPD5 ZNF318 ZNF154 CRELD2 STK24 PCNX4 CPSF1 GTF2A2 TMBIM4 SMIM26 VAV3 PRMT2 ACAD8 NUDT2 GHRL VPS16 TFAM CCDC25 CD300LD ACP5 HSDL2 TRAF3IP2 MANBA RPS24 NLRP1 BAG1 NUFIP2 SRXN1 PPP2CB ADSS2 PEAK3 ARHGAP27 KDM5A CSK CLIC4 AKAP10 TMEM119 GNB1L METTL17 HMGN4 CLN6 FBXL5 ATP5MK STARD3NL CYP26B1 SDHC PRM3 ARFIP1 SELPLG ZBED4 ISOC1 RPN2 RRP12 CLTCL1 HDHD3 EPHB4 OCIAD2 RFXANK PSMC6 RALB ATXN3 MS4A6A ZSWIM7 ITGAX CTSC CDK5RAP3 SLC71A2 SIPA1L2 DDX52 MON1B CDC42EP3 ACER3 GPR108 SLC11A1 THBD WLS SKAP2 SCFD1 NUP43 GTF3A CCDC170 CDC14A CD151 GGACT VWF PPP2R5A BEND7 NCF4 INSL3 POLE4 TRIM27 ZDHHC13 ZNF641 NRBF2 ISCU RGS1 FHIP2A MFN2 AKTIP CHSY1 LMNB1 TRAF3IP3 CAST C4BPA

Column: ncomms8971-s2.xlsx-Sheet1-symbol
Caption: Supplementary Data 1Complete list of neutrophil eQTLs identified in this study with statistics
Genes (760): IFFO1 PTPRN2 DUSP3 RSPH3 MTARC1 SIRPB2 NECAP1 POLE4 VNN1 NTPCR ECHDC1 HPS6 GPR108 GMPR2 CDC42 LGSN PKD2 SNRPB2 ASAH1 ATP23 ZNF266 ARG1 UBE2L3 UBXN11 TMED4 TMEM119 GNAS F12 STOML2 RFXANK GNB1L ZNF559 TRIB3 CLEC2B SOAT1 TK2 COQ8A PPT1 CMTM1 PHLDA1 SLC25A38 MXRA7 ETFA ELP3 ATP5F1A HMOX1 ECD COL18A1 CCR3 RABEPK HLA-G ZNF429 RPS3A BSG EIF5A NINJ1 KRT9 CYB5R2 ACSL5 ISOC1 MFN2 SLC8B1 EFEMP2 IQCN VAMP1 NCSTN TPST1 HRK RNFT2 DNLZ SIPA1L2 BAMBI ESYT2 CSTB CDS2 KDELR2 YWHAB RRP7A SSH3 UBASH3B POLR2C BMAL1 NFKB1 GUSB AFG2B RNF181 CPNE1 ACADVL SMG5 HSD17B12 WARS1 KYAT3 RTN1 CNN2 NKIRAS2 VAV3 GTF3A HEY1 ACP3 TYW1B ZNF83 CBX6 CDA QSOX1 ATP5MJ VPS16 RNF144B BTBD10 MARCHF6 RPL36AL TCP11L1 TM4SF19 C4orf33 ADAP1 ACVR2B CHCHD4 SLC36A1 RPL9 RALB DTD1 ADGRE2 UFSP2 HEBP2 WDR41 FIG4 RDH5 DDX52 YIF1B MBP TTC13 PRUNE2 PGLYRP1 ZC3HAV1 H2BC5 MITD1 TCEA2 CTBS PDGFB INSL3 IGHMBP2 TACSTD2 SLC6A6 NOD2 CDC16 IRAG1 GDE1 HERC2 CRIPT NCF4 MTHFR ACAD8 SFXN4 SLC67A1 SIRAL2 ADARB2 U2AF1L4 DDT TPGS1 VRK3 RETREG1 TAP2 ANKLE2 RABGEF1 PAM NUDT2 LILRB1 NDUFA2 PYROXD1 SLC39A3 SKAP2 NECTIN2 SERINC2 HSDL2 ACAD9 CTSS RFWD3 CRBN DEF6 OGDH POLR2J PRM3 PROK2 FLOT1 FCER1G SIGLEC5 GHRL DNAAF11 SENP7 C3AR1 C1RL VPS35 RAD51C CEP104 MRPL18 TP53BP2 CDC34 HDHD5 MCM5 ACTR2 GSTT1 LTN1 CLN6 AGAP3 SERINC1 PIK3C2A RETREG2 SULT1A2 TYW2 HAUS4 ACER3 SYK CD300LD MAU2 SMIM8 PAG1 TMEM9B MDH2 SNX6 MFN1 RNASE2 COPA CALHM6 KIAA2013 CWF19L2 CAPZB TMBIM4 SELL SIGIRR AKAP11 CPQ NUDT18 NAA38 SSR1 TOMM34 GGACT FBXO28 SF3A3 ANXA5 LILRB2 SH3BP1 CLEC7A OCEL1 WDFY4 OTULINL RXYLT1 PCTP AGAP6 LMTK1 CAMKK2 COPS3 NSFL1C COPB1 GALNT4 VCPKMT DHRS1 NME6 MPPE1 ISCU PLGLB1 UBALD2 COG1 ADSS2 PPP2R3C CCM2 EXOSC6 NUDT7 PLOD1 SCAMP1 FAM110A RAB31 DNAJC21 PTAR1 RNF167 IL16 NAAA SPAG1 NAPRT ACBD6 VKORC1L1 SELENOT MON2 TFIP11 SYPL1 MGME1 H1-0 GTF2A2 HDHD3 ATL2 AMACR MTMR10 STARD3NL L3MBTL2 FUCA1 SLC45A4 WAC COQ2 LZTR1 HAL HPGD ACOT13 IKBIP CHURC1 BTNL3 DCUN1D4 ADPRM PSD4 GOLGB1 MON1B KRT10 ZC3H15 CEP192 MGAT1 NUP43 TRIM37 PXYLP1 MPRIP NDUFA3 ZSCAN30 HEXB GNA15 BCL2L11 S100A12 TMEM91 OTULIN TAF1C NMRAL1 CITED4 AP1G2 ZDHHC13 VWF ZNF91 CARD8 GUCA1B RCVRN PIP4K2A SPI1 NEDD9 RAB24 ABHD17C ZNF318 OSGEP NDUFB6 ACCS EXT2 DNTTIP1 SERPINA1 AMFR OPRL1 ATP5IF1 MAP6D1 SLC25A1 NLRP1 TP73 ERV3-1 TEX30 PEX6 BST1 CSK MS4A6A CCDC24 DBN1 FHL3 ATP5MK PARP1 RNF138 SLFN11 CDK5RAP2 OXLD1 ZNF627 IFT56 RAB15 PSMB9 TTC9C STIM1 RPA2 CHCHD5 UBAP2L TNFRSF10B PSTPIP1 TOR1A LPAR1 ELAPOR1 SLC11A1 ERP27 CCDC170 ASPRV1 NKX3-1 AP3M1 SELPLG TREML4 DSTN DUT PRORP CYTH2 CLTCL1 CHST13 PARL HOXA5 TRAF3IP3 ZNF614 DAPK1 STAMBP GM2A MGST2 HDDC2 LRWD1 CYP27A1 KYNU CNOT1 TIPARP GSR DHX40 ZNF154 VASP ATP6V1D AKAP10 CYBRD1 PGGHG CBS WDR48 MANBA N4BP2L2 CDK5RAP3 LSM1 TUFM SHKBP1 RGS1 JMY NDUFC1 PPP2R5A MRPL21 NRDE2 TCP11L2 LMNB1 TMEM128 SLC71A2 ALCAM CAST POLR3K TMEM9 NUCB1 GTF2H5 IQCB1 RNF7 ZBED4 LILRA3 GAPT OMA1 MYBPC3 SMPDL3A TMC6 LPAR2 ARRDC4 SIRT1 ACP5 MED6 ADAT1 PLEKHO2 RAPGEF1 SCFD1 MZF1 MKNK1 USF1 CHSY1 ZNF333 UQCRQ STAT6 PADI2 TMC4 PCNX4 EPHB4 FAS SNX11 SMAGP NPEPL1 UBE2E1 CD68 CD151 SMPD2 APOBEC3A SHMT1 PIM3 S100P BRWD1 CTSK ACTA2 ZNF211 REV1 VAMP4 SCP2 NPHP3 RYBP FEZ2 NDUFB10 GAA TIMM22 CFAP410 PICK1 RNASET2 OCIAD2 BEND7 LYZ NKTR KCNJ15 RGL4 CLHC1 ZNF354A LGALS9 SLC25A24 MYH9 TMEM106B PILRB CNDP2 ERICH1 NGRN ABHD16A WLS TMX4 CCS CTSW TDRD9 AIG1 CDK2AP1 RPS24 GDPD5 XKR3 ERO1A GPN3 CLEC12A CLEC4C RABAC1 YEATS4 GLMP SETD9 CENPN LIN7A NSUN4 CLIC4 RNASE3 ANXA1 CPSF1 DSE PAQR6 AVL9 CMTM3 SNAP29 TBC1D7 TTF2 FCHO2 TMEM218 ORMDL1 GPR162 WDR37 RPL22L1 CST7 TRPT1 ZNHIT3 SDHC HIP1 PEAK3 SLC66A2 STK24 SNIP1 CNTNAP3 MTIF3 TJP2 TGOLN2 TRIM27 ERAP2 EIF2AK1 RBM6 SLC22A15 PCM1 KRT23 ATP13A1 DARS1 GSN NQO2 RUBCNL MYO7B CDC14A CRELD2 SREBF1 CCDC25 HSD17B11 TPCN2 SRP19 ZNF641 SEC23B HLA-DOB OSBPL2 CYTIP FCGR3A PSMC6 CREG1 HMGN4 MPC1 CNPPD1 DNASE2 QTGAL LPIN2 SPTBN1 HSBP1 PTPRC ARAP1 RPN2 THEMIS2 SMG7 ZNF518B EBAG9 PISD SPSB2 RBM33 FCN1 SLCO3A1 MGST3 NCLN HLA-F ST6GALNAC2 METTL17 CPT1B TOMM7 CHKB CHPT1 KCTD10 NRBF2 PLB1 CCZ1B LPCAT2 THBD TMEM170B PTTG1IP STARD10 BTN2A1 FADS6 DNAJB6 ZSWIM7 ABRACL GRHPR CLEC12B RPS6KA4 SMARCE1 PNRC1 SYNJ1 CPSF2 ABCC5 TRAF3IP2 LIAT1 NFXL1 DDX17 AKTIP DHX34 OR5F1 HLA-DRB5 UBR7 C4BPA HOPX CISD1 FHIP2A PPIG S100PBP ACSF3 CTNNA1 SF1 FAM3B SRP54 TYMP RCHY1 RASGRP4 GNG7 FAM219B GMNN F2RL1 ORM1 PRRG4 AP4E1 UTS2 EIF5 CDC42EP3 C6orf62 RRP12 TEK SLC35A1 CYP26B1 ZNF493 SDHAF3 PDZD8 ELMO1 PPP1R1B GNS DEF8 CMC2 LY6G5C BAG1 BAZ2B BCAT1 SLC41A3 MAN2A2 NECAB2 PSTPIP2 PNKP CHMP4A ADK NSUN2 CTSC PAPSS1 TMOD2 UBE2I DPH3 FBXL5 WDR18 MPZL2 SURF6 SRXN1 PRDM4 TARS1 SLC25A29 BRK1 THBS3 ZMYND8 CTSB RWDD1 ARHGAP9 SMIM3 PRMT2 CTNNBL1 ANKIB1 ARFIP1 PSMB2 ITGAX ASNSD1 SIGLEC14 FDFT1 SLC22A16 YBEY NFATC1 MSH6 HNRNPR ATXN3 GPR160 ANKMY1 TFAM PSMF1 IL18RAP POMZP3 NUFIP2 CLEC9A BROX ARF4 RNF19B TMEM121B MAEA MAP2K5 DHRS7 ARID1A GNAI3 AGFG1 DDX47 PPP2CB PWP1

Column: ncomms8971.nxml--Neutrophil_eQTLs
Genes (6): HLA-DRB5 ARAP1 CISD1 CAST CCR3 CPT1B
